Source: Rummagene, which extracts columns of genes from supplementary tables. Genes are given as human symbols even where the study used another organism, and not in the table's order.

Genes (18): MTAP VPS13A PTPRD PCSK5 HRAS RUNX1 TP53 CDKN2A LGALS9C PDE4D HLA-DQB1 MAP3K12 CDH13 PIK3CA CNTN6 LRP1B MYC EPHA7
Column: PATH-240-315-s008.xls-Table_S7-Supplementary_Table_S7_Summary_of_siRNA_screen_of_cells_grown_as_spheroids_and_on_plastic; PATH-240-315-s008.xls-Table_S7-Unnamed_10; PATH-240-315-s008.xls-Table_S7-Unnamed_19; PATH-240-315-s008.xls-Table_S7-Unnamed_28
Caption: Table S7 Summary of siRNA screen of cells grown as spheroids and on plastic  Click here for additional data file

Genes (411): TVP23B PRR14L E2F1 PRAMEF6 PRR20B FCGR2B RPN1 HNRNPH1 ARL17A CCDC196 TRIM64 CCL3L1 PDCD1LG2 AMD1 WASHC1 PWWP2A GOLGA8G EXOC4 TRIM73 PPIAL4E C10orf105 NPEPPS SPATA31A1 CFC1B NSF DACH1 BPIFB1 ZNF2 FAHD2A KDM4C SUN5 EFCAB9 CCL3L3 FCGR2C PDE4D COMMD7 NANP NT5M UBAP2 MYC BAGE5 PCDH20 DRG2 DHX32 CNTLN ALG1L2 H2BC18 IFNA1 TPPP GOLGA6L6 COL8A1 TRIM74 ADAMTSL1 DUSP22 TBC1D28 TPTE LGALS9C OR4K2 OR4M1 IFNA2 VSIR POLR1G MZT1 RIC1 FAM90A14 WWOX CBY3 C20orf144 IL33 MOB3A RLN1 IFNA21 KCNIP3 DRC3 BPIFA1 TBC1D3 FREM1 SHMT1 KMT2C ZNF85 ZNG1A DIS3 ARL17B ADRA2B BPIFB3 POTED POM121C TTC1 FHIT SREBF1 FILIP1L ZNF25 TP53TG3B CER1 HAUS6 PPIAL4A HLA-DQA1 ASAH2 SCAMP4 PRR20C MIPOL1 CDK5RAP1 FANK1 WASHC2A PET117 KLHL9 SRGAP2B TBC1D3H DIAPH3 CSNK1G2 HLA-DQB1 TAS2R46 ACER2 CCL4L1 NECAB3 GTF2IRD2B TOP3A KANSL1 TPD52L3 ERVV-1 PRAMEF5 SLC24A2 PLPP6 RANBP2 NAIP HEATR4 CRYGC UNC5B CRYGA COX4I2 INSL4 PLGRKT CNTNAP3 SIRPB1 ZNF37A MAPRE1 MIEF2 ECD EIF3C AMY1B OR4N2 RGPD5 NUDT13 BNC2 FAM25G BPIFA2 IFNA17 ANKRD30BL PRR20D CDH23 FLII ZDHHC21 MLANA FRG2 SLC5A10 DMRTA1 NCKAP5 PUM3 OIT3 MRPS16 GLIS3 MSH2 RGPD6 MAL MED9 PPIAL4F ACTL10 ATPAF2 FRG1 FRG2C HACD4 RUFY1 BAGE3 SH3PXD2B CASTOR2 ERVV-2 TEKT4 HIC2 PSAP FCGR3B DCAF5 SLC1A1 IFNA8 GPHN DEPDC5 SNTA1 CANX FOXO3B PSIP1 AP3D1 IFNA14 PIBF1 MLLT3 DENND4C OR11H12 TAS2R43 CFH RLN2 BORA IFNA6 ID1 SPDYE8 FRMPD2 KANK1 RCL1 LRATD2 VLDLR KCNV2 BPIFA3 IGF1R PXMP4 IFNA13 PARG TOM1L2 SMCR8 FABP6 CDK19 PRAMEF15 PRAMEF8 IFNW1 PPIAL4D MTAP DNMT3B CMSS1 TBC1D3C GOLGA8F DUSP2 C12orf42 DEFB109B ROBO1 RUNX1 RFX3 ZNF248 TBC1D3G PPIAL4G DMAC1 TMCC1 BPIFB6 CHRFAM7A PCDH17 TRIM43B IFNA10 RAB1A MRPS5 PRPSAP2 GRAPL ZNF33A PLA2G12B GPAT2 CNTNAP3B MPDZ CDH13 DNAJB12 IFNE OR4K5 ACOT1 AMY2A LRRC37A2 SNAPC3 RRAGA FCGR3A SPOCK2 CCSER1 CCL4L2 PROM2 KLF5 EP300 GALNT11 POTEG GAP43 RASD1 UHRF2 USP17L2 RIMBP3B TRIM43 SPATA6L TTC39B C20orf203 DOCK8 GLDC NBPF10 TDRD3 MCU PRIM2 NFIB CDKN2B ZNF514 PLIN2 TBC1D3F ITPR1 SAXO1 BAGE4 TLN2 TMEM191B RIMBP3 DMBT1 CHL1 BPIFB2 SMARCA2 PRR20A KLF12 AGAP9 ELAVL2 HLA-DRB5 EVPLL DNAJC9 ZNF337 NBPF15 LRRC37A BAGE FBXW10 PRR20E COG5 BSPH1 FOCAD ANXA8 CCDC171 ANXA8L1 OR4K1 TYRP1 TAFA1 RTN2 AMY1C IFNA4 MICU1 LRP1B SH3GL2 PEMT AMY1A ERMP1 CFHR3 P4HA1 NBPF4 BRD10 CFAP70 TP53TG3C FAM149B1 DMRT2 SACK1G GTF2H2 EPCAM JAK2 LLGL1 IZUMO4 ZDHHC11 CFHR1 TSC22D1 RUMY4 FOXD4 CNTN6 ALKBH5 NOMO2 CEP68 FAM25C LIMS1 SLC29A3 CRYGD MKNK2 BPIFB4 AK3 ANAPC16 LURAP1L CDKN2A CRYGB FOSB CCDC144A KLHL1 IFNA5 DMRT3 ZBTB20 GID4 PTPRD IFNB1 ASCC1 ASTL GOLGA6L1 INSL6 TP53TG3 HLA-DRB1 CDC37L1 DMRT1 RIMBP3C IFNA7 IQSEC3 CHST3 RAI1 PPP1R13L BTBD2 PRAMEF9 CFC1 DDIT4 UBTD2 ZNF717 GRAP CHRNA7 MYO15A POU5F1B POTEB RANBP6 HM13 ERCC1 TPM1 TRIM49D2 ZNF341 PCDH9 CBFA2T2 CD274 IFNA16 OR4Q3 RPS6 PPIAL4C
Column: PATH-240-315-s014.xls-Amplifications_and_deletions-Supplementary_Table_S3_Focal_amplifications_and_deletions_from_GISTIC
Caption: Table S3 Gains and losses and focal amplifications and deletions from GISTIC  Click here for additional data file

Genes (5): HRAS VMP1 UBA2 NCKAP5 RAB3GAP1
Column: PATH-240-315-s006.xls-Fusion_gene_overlap-Unnamed_20; PATH-240-315-s006.xls-Fusion_gene_overlap-Unnamed_30
Caption: Table S4 Expressed fusion genes identified from RNA‐sequencing of cell lines grown as spheroids identified by both DeFuse and Chimerascan algorithms  Click here for additional data file

Genes (20): CARTPT NCKAP5 PTCHD4 UBA2 CRACR2A MIA HRAS TACSTD2 LAPTM5 VMP1 INO80C HFM1 NEMP2 SBNO1 WNT9B ALDH6A1 PACS2 RAB3GAP1 SH3D19 SEC16A
Column: PATH-240-315-s006.xls-DeFuse_plastic-Unnamed_20; PATH-240-315-s006.xls-DeFuse_plastic-Unnamed_30
Caption: Table S4 Expressed fusion genes identified from RNA‐sequencing of cell lines grown as spheroids identified by both DeFuse and Chimerascan algorithms  Click here for additional data file

Genes (34): UBA2 MFSD6 MIA CTNNB1 PTCHD4 FRG1 GLRA2 SEC16A DCPS TSPAN1 GABRB3 ZNF302 SBNO1 SH3D19 RAB3GAP1 PUDP ORAI2 ABLIM1 NECAP1 RUNX1 GRIP1 PRRG3 NEMP2 ZNF652 TMEM107 CLTC KMT2C NCKAP5 LAMC2 IRF6 MGP JMJD1C ZBTB18 HRAS
Column: PATH-240-315-s006.xls-DeFuse_spheroid-Unnamed_20
Caption: Table S4 Expressed fusion genes identified from RNA‐sequencing of cell lines grown as spheroids identified by both DeFuse and Chimerascan algorithms  Click here for additional data file

Genes (35): FRG1 HRAS PTCHD4 MIA LAMC2 SEC16A JMJD1C NCKAP5 DCPS ZBTB18 ZNF652 TSPAN1 PRRG3 UBA2 RAB3GAP1 ZNF302 CTNNB1 ANXA8L1 ABLIM1 SBNO1 CLTC GABRB3 TMEM107 MGP PUDP MFSD6 IRF6 KMT2C NEMP2 ORAI2 GRIP1 SH3D19 RUNX1 GLRA2 NECAP1
Column: PATH-240-315-s006.xls-DeFuse_spheroid-Unnamed_30
Caption: Table S4 Expressed fusion genes identified from RNA‐sequencing of cell lines grown as spheroids identified by both DeFuse and Chimerascan algorithms  Click here for additional data file

Genes (45): PRKAA1 TIAM2 CNPY2 TLK2 AKR1C1 ZNF782 LRAT GXYLT2 ARL17A RAB3GAP1 ZBTB26 KLK8 TOR1AIP2 SNU13 TENT2 GCSH GALT BACH1 ASNSD1 DHTKD1 IL18R1 RRM2 RPL13A COL8A1 CAGE1 ARL6IP1 CLDND2 SRGAP2B CLTC KANSL1 TASOR2 SMG1 PLEKHA1 MTCL2 CLN6 UBA2 SLC71A2 L3HYPDH CTBS CTSD HRAS SCNN1A DUS4L ARB2A ADAM9
Column: PATH-240-315-s006.xls-Chimerascan_plastic-Unnamed_11
Caption: Table S4 Expressed fusion genes identified from RNA‐sequencing of cell lines grown as spheroids identified by both DeFuse and Chimerascan algorithms  Click here for additional data file

Genes (51): ZNF510 BCAP29 TRIM48 ADAM32 TNFRSF1A SSR1 ANKAR ZBTB6 GPR135 IL11RA TTC33 TRIM43B IFITM10 RBM46 GNG5 FRY VMP1 CMYA5 C16orf46 ANAPC1 NPIPB3 RRM2 KLK7 PPP4R2 TRIM49 RPS15A G3BP2 ARL17A BTBD16 TRIM49C KIAA0825 LLPH PDPK1 AKR1E2 ETFB CS HRAS KANSL1 ZNF664 BCAR3 TTLL11 PDCD2L TASOR2 MTCL1 CMSS1 ARL6IP1 SEC61A2 CALML4 RAB3GAP1 TRIM49B TRIM43
Column: PATH-240-315-s006.xls-Chimerascan_plastic-Unnamed_12
Caption: Table S4 Expressed fusion genes identified from RNA‐sequencing of cell lines grown as spheroids identified by both DeFuse and Chimerascan algorithms  Click here for additional data file

Genes (36): AKR1C1 ARL17A ARB2A IRF6 KLHL22 GXYLT2 TTC33 PLEKHA1 SCNN1A DPH6 TOR1AIP2 AZGP1 CLTC TLK2 PLAUR PBX1 CTBS FOCAD FEN1 TASOR2 SHC4 TIAM2 RAB3GAP1 CAGE1 TPM1 SRGAP2B SLC35A3 ARL6IP1 ZNF782 KANSL1 AKR1E2 ADGRL2 HRAS RUNX1 SERF1A UBA2
Column: PATH-240-315-s006.xls-Chimerascan_spheroids-Unnamed_11
Caption: Table S4 Expressed fusion genes identified from RNA‐sequencing of cell lines grown as spheroids identified by both DeFuse and Chimerascan algorithms  Click here for additional data file

Genes (42): SERF1A ADGRL3 PRKAA1 TNFRSF1A RIN2 KANSL1 CEP152 AQR RAB3GAP1 C1orf74 CADM4 FRY AKR1C1 CHST7 SSR1 SLC71A1 SCARF2 PDCD2L CREB5 FADS2 ZNF510 TTLL11 MSN GNG5 ARL17A G3BP2 IGL TLN2 MVB12A PPP4R2 ZNF75D GJC3 KIAA0825 AKR1E2 TASOR2 VMP1 RPS15A TAFA1 BCAR3 BTBD16 SRGAP2 HRAS
Column: PATH-240-315-s006.xls-Chimerascan_spheroids-Unnamed_12
Caption: Table S4 Expressed fusion genes identified from RNA‐sequencing of cell lines grown as spheroids identified by both DeFuse and Chimerascan algorithms  Click here for additional data file

Genes (26): LRP1B PLK1 DDR2 MAP3K12 GAPDH PCSK5 VPS13A TFRC TP53 EPHA7 UBB MTAP PDE4D MYC CNTN6 CDKN2A HLA-DQB1 HRAS PTPRD RUNX1 B2M PIK3CA LGALS9C ACTB AKT1 CDH13
Column: PATH-240-315-s001.xlsx-Sheet1-Supplementary_Table_S1_Details_of_primer_sequences_siRNA_sequences_and_qPCR_assays
Caption: Table S1 Details of primer sequences, siRNA sequences and RT‐qPCR assays  Click here for additional data file

Genes (19): CNTN6 PCSK5 EPHA7 TP53 CDH13 LGALS9C PDE4D HLA-DQB1 MYC PLK1 VPS13A MAP3K12 HRAS UBB CDKN2A LRP1B PTPRD PIK3CA RUNX1
Column: PATH-240-315-s001.xlsx-Sheet1-Unnamed_3
Caption: Table S1 Details of primer sequences, siRNA sequences and RT‐qPCR assays  Click here for additional data file

Genes (207): HOPX ALDH1A1 CRAT SLC2A6 RASSF10 TENT5B ABCC3 TBC1D16 SCNN1B RIMKLA ASAP3 IL1B CXCL3 MUC1 ANKRD65 SHROOM2 CITED2 ERGIC1 PON2 ANKRD6 GOLGA7B LYPD6B ALOX15B DGKG MAFB PDE1C CREG2 ASB9 SYBU CYB5R2 LRRTM2 SH3RF3 CAPN12 FOXO1 HOXA11 PFN2 HK2 FSTL3 OLAH ABCD1 ALPP APOBEC3G MT1E LRP11 ITGA10 PADI3 ZNF879 RXFP1 OPN3 PDE4D IL1A PLCL2 CCNJL COL4A6 MARCKSL1 CD96 PLAU PGF CTSF SCNN1A SLC2A9 RIGI CYP4B1 IFITM1 GPX2 PDE4DIP IRX3 TNFRSF11B CSF2 VSNL1 APOBEC3F SULT1B1 LSP1 ABCA13 TMEM63C SNED1 HS3ST1 ZBTB7B ZNF44 SLC47A1 FBXO27 SERPINE1 KANK2 NEBL ADGRG7 RASGRP1 KRT86 DUSP10 COL27A1 PCDH7 TNIP1 RNF212 SLCO2A1 PLEKHA6 B3GAT1 ZNF799 FPR1 MCF2 ANPEP EREG ZNF493 NIBAN1 CPNE7 TNFSF15 CYP2J2 PTCHD4 C3orf18 TMT1A CXCL8 VSTM2L TNS2 SECTM1 PSMB9 HAS3 WWTR1 RRAGD HMCN1 DNER ADSS1 ARHGAP25 H6PD NRP2 SH3PXD2B SPRY1 GREB1L PLA2G7 SH3RF2 KIAA0825 EYA2 DLL1 KLF9 TNS4 ABLIM3 RBM38 PER3 HPSE BMP7 PLAC8 LPIN2 SCNN1G SULT1E1 PCDH9 SLC26A6 S1PR3 LPCAT2 TNFRSF19 SYT12 DSEL PLAT IRAK2 SERPINA1 SLC16A14 ALDH1L2 TGM1 MME CAMK4 FERMT2 LARGE2 LCN2 PLD5 MYO7A NAV2 CHST9 KRT81 ZNF443 INSC SHISA2 NIPAL2 CDA TFPI SLC25A18 BDKRB2 JPH2 CAVIN2 GAMT EPB41L2 PTGS2 EPGN INAVA PER1 ADAMTSL4 CMKLR2 RAET1E FKBP5 ISYNA1 HPGD ALDH3B1 KCNIP3 OSBPL5 PLEKHF1 PTPRS RNF150 OTUB2 SLAIN1 ZNF697 TRIM31 IL17RD NFE2L3 CLCA4 SUSD2 A4GALT PEAR1 ZNF185 TFCP2L1 IL6R ACSL1 ZBTB16
Column: PATH-240-315-s012.xlsx-DEG_plastic-Supplementary_Table_S5_Differentially_expressed_genes_between_pre-invasive_and_invasive_cells_grown_on_plastic_and_as_spheroids
Caption: Table S5 Differentially expressed genes between pre‐invasive and invasive cells grown on plastic and as spheroids  Click here for additional data file

Genes (209): DNER NIPAL2 RXFP1 PER1 SNED1 ZNF44 APOBEC3G SECTM1 BMP7 KRT81 HMCN1 LARGE2 KANK2 CTSF ITGA10 ABCC3 NIBAN1 GOLGA7B LYPD6B TBC1D16 PSMB9 EREG PFN2 PGF SHISA2 TFPI OLAH ARHGAP25 SLC16A14 KCNIP3 MYO7A MUC1 FSTL3 GAMT SERPINE1 RNF212 PTPRS RRAGD JPH2 ALDH1L2 CYP4B1 DUSP10 PEAR1 TGM1 KLF9 PDE1C SH3PXD2B CREG2 FPR1 TMT1A CAMK4 HOXA11 HOPX TRIM31 SYT12 ERGIC1 MT1E HS3ST1 SLCO2A1 SLC2A6 RASSF10 CITED2 PLEKHA6 ABLIM3 CDA ZBTB7B LPIN2 SLC2A9 TNFRSF19 NRP2 OPN3 MAFB CAVIN2 B3GAT1 ZNF185 SHROOM2 GREB1L MME IL1A DGKG SLC25A18 MARCKSL1 PLA2G7 INAVA DLL1 TFCP2L1 FKBP5 PLAU ASB9 HPSE OSBPL5 CD96 SCNN1A SH3RF2 SERPINA1 ALDH3B1 CMKLR2 VSNL1 SCNN1G TMEM63C KRT86 RIMKLA TNFSF15 LCN2 ANPEP PADI3 PLAT PDE4D INSC CRAT CYB5R2 PON2 TNS2 IL17RD ZNF697 RIGI LRP11 RASGRP1 IL1B PLEKHF1 SLC47A1 SULT1B1 PCDH7 VSTM2L PER3 IL6R EPGN PLD5 KIAA0825 PLCL2 SYBU CCNJL CXCL3 C3orf18 EYA2 DSEL TNFRSF11B NAV2 HAS3 CYP2J2 ADSS1 ABCA13 PTGS2 ADGRG7 OTUB2 SCNN1B ZNF443 ANXA8L1 PTCHD4 SH3RF3 ZNF879 HPGD WWTR1 ZNF493 PLAC8 FERMT2 MCF2 SPRY1 TENT5B ABCD1 LRRTM2 ANKRD6 LSP1 ZNF799 ALOX15B ALDH1A1 IFITM1 SULT1E1 ZBTB16 EPPK1 TNIP1 FOXO1 PDE4DIP A4GALT SUSD2 CXCL8 APOBEC3F LPCAT2 NFE2L3 TNS4 PCDH9 ASAP3 SLC26A6 RNF150 IRX3 IRAK2 ANKRD65 ACSL1 EPB41L2 RAET1E S1PR3 COL27A1 ALPP ISYNA1 H6PD HK2 CPNE7 NEBL COL4A6 BDKRB2 CSF2 ADAMTSL4 FBXO27 RBM38 GPX2 CLCA4 SLAIN1 CHST9 CAPN12
Column: PATH-240-315-s012.xlsx-DEG_plastic-Unnamed_1
Caption: Table S5 Differentially expressed genes between pre‐invasive and invasive cells grown on plastic and as spheroids  Click here for additional data file

Genes (861): CCN5 CENPU TUT4 COPS8 RIOK3 NTN1 SDCBP TRIB2 B3GAT1 TGM4 ARID5A RNFT2 KBTBD11 ZBTB16 SHC1 RRAS RDH10 SEMA3E PDE4D NRG1 FAIM2 CPM DIXDC1 PLP2 DHFR MMP16 KCNH8 C5AR2 ACVR1B PCNA LINGO4 IZUMO4 CD83 SHISAL2A SHROOM2 TSPAN6 GAMT DOCK8 INAFM2 PDE1C ST3GAL6 SLC36A1 NKX1-2 NACC2 ETV5 ZNF799 ARID3A PCDHB9 PCDHGC3 OSBPL5 FRMD5 ACAT1 VSIG10 FBXL4 TSC22D3 AKR1C3 BEX2 FBXO27 ENTREP1 NASP POLR1D SULT1A1 MME ACER2 RXFP1 DLX1 MT1F MIOS PER3 ZCCHC24 SPOCK1 E2F1 ADAM32 PDE5A ITGB3 AFF1 HBEGF OAT AMIGO2 IGSF9B PTN NOL3 ANKS1B LRP6 SLAMF9 ADSS1 ZNF385A DLL1 PIM3 TNS2 KDM7A LOXL2 PPP4R4 HMGN4 CNP MYBL2 PLA2G7 AP1B1 PRDX6 GLUL LRFN4 KIAA1549L CD274 NRN1 CCNB1IP1 DUSP1 SPARCL1 NINJ1 SSPN LIG1 ITPR2 DDAH1 C1QTNF1 ETS2 THBS1 GNPAT MAN2A1 TGM5 ANKRD29 CENPO SRRM2 SYNGR1 DCHS2 KRT81 ABL2 IMMP2L HLA-DQB2 ALDH1L1 SYTL4 GPSM2 NTRK2 TMEM43 ABTB2 COL28A1 RNF182 SSBP3 CTNNAL1 STOX2 LSP1 PCDHB7 THSD7A PFN2 LHFPL6 MAGI1 ZC3H12C SNX18 MAP3K21 SLC39A2 JPH2 PLD5 B4GALT5 ZFP36 LOXL3 ABAT GPR176 ZNF697 SPARC RND3 ROBO3 LTBP1 VSNL1 SGCE ANKRD37 FSTL3 LAMA3 TMX4 RIN1 POT1 FLVCR2 SAMSN1 ESCO2 TMC5 ZNF704 LRIG3 NOG CDH2 SLC2A6 CDH16 PSIP1 FAM13C LTAP1 ITGA10 PAQR5 GADD45A FCGR2A PCDHGA11 SLC5A6 AIF1L GREB1L FOXO1 ZBTB47 MRC2 ITM2C STOX1 CTNNB1 CACNA1D TFAP2C SOBP TP53INP1 TPM1 SLC26A6 ERC2 RTN4RL1 CMTM3 ELMO3 ADORA1 RASSF1 SLC22A15 BBS2 HAO1 APOBEC3B GNE FAM171B PTGES ZNF641 NQO1 FDX1 C1orf56 UNC80 ADAM15 HIVEP2 ACTN4 SLC19A2 MGAT4A TMSB4X EPHB3 FAM111B MID1 MARCKSL1 ICOSLG RGS2 CLYBL CHST9 ECE1 MDFI PTPN22 TMEM63C ZNF664 REEP1 ZBTB46 SIX1 HELB ADGRG7 MPZ EHD3 RNF212 GBE1 GSDMD PCDHA6 SH3GL3 RSL24D1 TIMCC DNAH17 AMPD3 RCC2 ETV4 MR1 ANG GAS7 FHL3 LHFPL1 ADRB2 CAPN12 DNA2 ST8SIA1 S100A3 TMEM170B HYAL4 LARGE2 CSF1R IRX3 ZBTB7B MYORG NRTN OSBP2 HSD3B7 TEX261 CPA4 SLC22A17 GPC5 ROGDI PNLIPRP3 TTC39A FKBP5 TOR4A ROBO2 SNX15 RAB5IF SRMS OXGR1 MGAT5 SLC43A2 ISYNA1 EEIG2 SLC2A8 SYNE4 SPRED2 CAPN14 TNFRSF21 FRMD8 MAOA KLHDC8B MOB3A DNAJB11 DNAJC22 GALNT15 BEND7 FHDC1 TRPV4 EIF3E RASSF10 SFXN5 BICDL1 AMIGO1 CRYAB H3C4 ATP8A2 NCKAP5L NDRG4 ALOX12B TK1 MGAM2 TNC TIGAR KRT9 KRT13 P3H4 BMX PLPP3 CORO2B PPP2R2B PRKAG2 CLIC2 PARD3B TMEM106C USP25 MAP2 RHCE IL33R CYFIP2 SCGB2A2 VEPH1 TCTA SLC35F6 COL4A5 TSPYL2 MYH15 GINS2 CSMD3 CRAT CREG2 HLA-DRA TLN2 SLC48A1 ALKBH7 H1-5 CRIP2 MAGEF1 UBB IFNAR2 ABCA12 CD86 FGF2 FOSL2 CIB2 EGR3 TIMM9 PLAGL1 ADAM17 MCOLN3 EXTL1 NT5E PI15 PHACTR3 TMEM178B PODXL NDRG2 ITGA5 LRP1B ZNF711 MCM5 ATF3 CPNE3 FMNL3 LMNB1 ADAMTS19 FEN1 EPHA4 COL9A2 CBX6 MAN2A2 FOS PTP4A1 PDE4DIP RUNX1 RHOBTB1 MEF2C ARL4D SCNN1B EIF4EBP2 GLS2 DEPP1 PLCL2 PKHD1 CORO1A LPCAT2 IGFBP2 CFAP96 RHOV DLK2 CHPF GREB1 GPR141 SCNN1G SPC25 CAT TMEM167A DUSP23 LVRN IFI6 ACSS1 L1CAM FNTA BRINP2 SULT1B1 GRAMD2B TOMM20 TSPAN33 LOX NAA80 ADAMTS3 PHGDH AOX1 CPNE4 ADGRG2 PLIN4 B3GALT5 ALS2CL RPL10 MYEF2 VSTM2L SLC25A35 KANK2 FICD APOBEC3F NDST3 ITGA6 CLIP4 SUCLG2 ORMDL3 UAP1 EBPL OPN3 NAA40 SH3BP1 ENC1 UBC EML5 LMO4 PRKACB SLAIN1 IRS2 MAP2K1 JUN KCNH3 TEK VNN1 CTSK PCDHB10 GNAZ ARTN NFKBIL1 ID2 RASL11B FGFR1 P3H2 ZSCAN31 ABLIM3 ANO1 SLC47A1 MIMS2 KBTBD8 PIK3R3 BBLN RAET1E CYP27B1 AKR1C1 SHISA2 ALDH3B1 ANKRD6 ABRAXAS1 PROC LDLRAD4 TNS4 NOD2 TMEM91 NCAM1 TENT5B VGLL3 OLAH FN1 ADAMTS15 MOCOS GALNT6 RAB38 CLSPN TNFSF11 MREG MAMDC2 TMT1B INSYN2B CHSY1 CRTAP NFE2L3 IFFO2 IGFBP4 MTMR12 HID1 HMCN1 AADAT CDKN1C VAX2 HMCES PLAT LIF IFT70A CERCAM TFPI ESYT2 ADAMTS6 SPAG4 MAPRE3 GMDS CSPG4 RPL18A HIP1R MT1E FZD7 ERGIC1 SELENOT SLIT3 NUAK1 GRK5 ZDHHC21 CARS2 PLCG2 NRP2 ZC3H6 PADI3 TGFBI ETV6 USH1G COQ8A CAPN2 ALDH1A1 SPRY1 S1PR1 ARHGAP45 TMEM42 CAVIN2 TBL1X CDKL2 EIF3H EPHA3 KCNB1 MYLK AVPI1 FHIT GPAT3 PRXL2C RASGRP3 SLC2A12 GPX2 ALDH1A3 ALDH1A2 NFIL3 KRT83 CDC6 CAV1 MUC1 SLC16A7 PTPRN2 ATP1B3 CLMP TENM4 LEPR SLC35E4 ARHGAP25 MSH2 INSC ZPR1 IL31RA AREG OTOGL ISLR RANGAP1 PKP2 HLA-B GRINA HLA-DQB1 CRY1 TRAF2 PTGR1 MEF2D MAPK8IP1 ARHGAP28 JAG1 PROCR TREM2 CSRNP3 AKNAD1 IRGQ ACSL1 PLEKHF1 RIMKLA LRRC49 ADARB1 PTPRM DMD CES2 PNMA2 BCAM CDH11 RPS6KA5 IL20RB FCHO2 VGLL1 MCF2 EPHB6 ODC1 USP11 SLCO2A1 ACKR3 ABCA9 EREG SH3RF3 MMP2 HSD11B2 SRD5A3 DUSP22 SHROOM1 SYN3 C21orf91 METTL25B PDE2A WDR13 ANKRD65 TMEM121 ADAM23 TIMELESS GLCCI1 FUT1 DCLK2 GLUD1 CMTM6 AZI2 RAB19 PGCKA1 MEFV CLCN4 PID1 CX3CL1 ZNF750 SYNM CCDC14 PRMT6 FAM184A HEY2 GOLGA7B ZNF185 BMPR1B WDR62 DOK7 OTULINL UBTD1 TLE4 BLVRB KLHL30 KCNS3 SYBU PCDHB8 LRRTM2 EEIG1 CAPNS2 CEMIP2 ALOX15B EXOC4 WWTR1 GPC1 TMEM176B HSP90AA1 C6orf58 NXPE3 ZNF827 PDGFRA LCN2 PEG10 APLP1 TLL1 COL4A6 PER1 TPT1 AKR1C2 DNER DMBT1 C1orf21 UBASH3B FIBIN COMMD6 COPZ2 PDZD2 NKX3-1 NFATC2 CD68 CHST11 E2F7 EMP1 COL27A1 RBM38 BACH2 LZTS1 ADAMTS1 ZNF443 CCDC148 ZNF44 CD96 MYCN JUND HIPK2 SESN3 TWIST1 BLTP3A CENPW IL17RD LRRC8B MAF KIAA0825 LTBP4 SLC12A2 APBA1 NKAIN3 CYB5R2 LRRC69 OMD TBC1D5 ARHGAP10 TREM1 CHST3 SCAMP5 RMND1 RP1 DOCK2 TTYH1 BIRC3 SLFN12 ISG15 CD55 FGFR2 EPB41L2 SLC39A7 DNAJC9 LETMD1 PLCXD2 SIK1 PCDHB12 PHF11 SORBS2 LGALSL NEIL1 PMP22 IL1RAPL2 DOLK ABCA13 SULF2 BCL2A1 TCF19 RUBCNL TMEM63A CDK2AP1 KCTD14 E2F2 NDRG1 PTGS1 FXYD6 B3GNT7 KHDRBS3 ITGA9 DPF1 STEAP3 DTHD1 MT2A CADM4 MGAM TARS3 ASF1B DDX59 SAMHD1 VIPR1 CYP27C1 FBXO2 PARM1 KLF13 SLC67A2 FAM169A EGLN3 DYNC2I2 NCALD RAB33B ALOXE3 GCNT4 PDK3 MFAP3L ARL15 HELLS NEO1 FTH1 S100A13 KIAA1210 LDLRAD3 GPRC5C ADGRV1 S100B PSMC4 GRAMD1B SLC6A9 ZWINT PPP1R14C LRP1 LIMA1 MATN2 LEF1 GLIPR2 NEURL3 ZBTB41 PTK2B HOXA11 CYP24A1 HR CAMLG LYPD1 ZNF563 ADAT2 NALCN KLF6 SECTM1 GABRA2 SULT1E1 IL6R DGKG BMP7 WNK2 BOC ARSJ TTLL7 ITIH6 A4GALT TGM1 DENND3 KLF8 SYCP2 PCDHB6
Column: PATH-240-315-s012.xlsx-DEG_spheroids-Supplementary_Table_S5_Differentially_expressed_genes_between_pre-invasive_and_invasive_cells_grown_on_plastic_and_as_spheroids
Caption: Table S5 Differentially expressed genes between pre‐invasive and invasive cells grown on plastic and as spheroids  Click here for additional data file

Genes (877): ETV5 RAB19 NFATC2 ZCCHC24 TPT1 TNS4 DDX59 PCDHB16 PRMT6 TIMELESS MEFV WDR62 AREG ALKBH7 FCGR2A PCDHGA11 SSBP3 MDFI HELB CAPN2 PKHD1 FRMD5 PTK2B NRP2 TBC1D5 LRP1B MAP2K1 DCHS2 KIAA1549L ADGRV1 CSRNP3 RMND1 PRKACB SGCE LMO4 DGKG UBC RAB38 RCC2 HIVEP2 OSBPL5 MCM5 ESCO2 LDLRAD3 LHFPL1 SYBU LETMD1 ADAT2 PLD5 PALM2AKAP2 DTHD1 RXFP1 TBL1X LOXL2 CAV1 RNFT2 TMEM121 MT1E MAN2A1 SRMS CYB5R2 GBE1 SHISA2 TMEM167A SIK1 MTMR12 MIMS2 SULT1E1 SLIT3 DDAH1 GOLGA7B GNE HLA-DQB2 DOCK8 CRIP2 KIAA1210 DLX1 PROC IGFBP4 IFT70A FAM111B GCNT4 SNX15 GLS2 DOCK2 TGFBI TRIB2 RRAS CYP24A1 PTGES EPHA3 NFIL3 CRAT MATN2 ADORA1 ZBTB47 CORO2B MRC2 TK1 PLCG2 PLAGL1 SH3GL3 TSPAN33 NCALD GADD45A COL28A1 LRP1 HBEGF IQCJ-SCHIP1 TLN2 H3C10 IL1RAPL2 PCDHB7 GRINA TMEM106C SH3RF3 ADAM15 E2F2 ADAM17 IL33R NOG CPA4 ARHGAP45 ADAMTS1 VSIG10 GMDS SLAMF9 GSDMD DPF1 ERGIC1 SLC22A17 ARSJ CHST9 TOR4A KLF13 B3GALT5 CYP27B1 IL6R AADAT FLVCR2 NALCN UAP1 KHDRBS3 LCN2 CIB2 CSPG4 CRTAP ITPR2 PRXL2C TMT1B PARM1 TMX4 CAT HMCES NOL3 COL4A6 ARTN ZDHHC21 CYFIP2 ADAMTS3 CLIP4 SESN3 CENPU CPNE3 TGM4 SPARC SULT1A1 ZNF33B AKR1C2 ISYNA1 C6orf58 EBPL UBASH3B MAP3K21 MT-CYB FIBIN FN1 MIOS ARID5A TREM2 IMMP2L STEAP3 ANKRD37 S100A3 STOX2 SPOCK1 ITGA10 MUC1 LEF1 LRRTM2 TMEM63C RASSF1 MARCKS ANKS1B CNP CENPW CRY1 LOXL3 FMNL3 COPZ2 POT1 OMD MYBL2 LHFPL6 SDCBP HOXA11 CDC6 MAPRE3 SLC12A2 SHISAL2A CTNNB1 AMIGO1 CCDC14 SSPN PER1 CHPF KDM7A ZNF641 RASSF5 GLIPR2 TTYH1 ABCA9 FRMD8 C1QTNF1 B4GALT5 TNS2 BBLN OPN3 ARL15 EPB41L2 APOBEC3B ZNF697 DNAJB11 DMBT1 CDH11 MAPK8IP1 ANKRD6 GREB1L HEY2 TP53INP1 CX3CL1 DUSP1 SLC26A6 TMEM170B CEMIP2 CSF1R APOBEC3F SLC2A8 BLVRB ZPR1 CPM OLAH HAO1 ZC3H6 ALOXE3 PCDHB10 TSPYL2 VGLL1 JAG1 TXNIP GLUD1 ANKRD29 ZBTB7B S100B NRG1 LRIG3 MSH2 ADRB2 CAVIN2 FNTA SHC1 FKBP5 TFPI GPRC5C NFKBIL1 ZSCAN31 SEMA3E ABTB2 ETV6 NRN1 TIMCC RASGRP3 TWIST1 CD96 INSYN2B LMNB1 B3GAT1 FDX1 BICDL1 RBM38 MMP28 SLFN12 FOS GALNT6 ICOSLG GPSM2 TSC22D3 GPC5 C21orf91 REEP1 PLIN4 DLL1 IL31RA AP1B1 PNLIPRP3 ZNF44 PCNA CMTM6 ATP1B3 S1PR1 BACH2 INAFM2 SCAMP5 SECTM1 PRKAG2 TFAP2C RPS6KA5 PHACTR3 MOB3A VIPR1 DNAJC9 RGS2 LSP1 TREM1 LAMA3 AMIGO2 ALDH1A1 SHROOM1 PPP2R2B SYCP2 APLP1 EIF3H TNFRSF21 CDKL2 LOX GPR141 ADAM23 DUSP23 BMPR1B AVPI1 CREG2 NEO1 VNN1 C1orf56 PER3 KCNH8 FGF2 MAGI1 PEG10 FHL3 ABCA13 TMEM42 P3H4 CCNB1IP1 MEF2C GALNT15 LTAP1 LVRN HSP90AA1 SLC39A7 SPRY1 NACC2 A4GALT H2AC12 LARGE2 ANO1 LYPD1 SNX18 DCLK2 FZD7 PDE2A VSTM2L LEPR PLCL2 ADSS1 EREG ALDH1L1 GABRA2 ZNF443 MME FHIT COL27A1 ECE1 CCDC148 COL4A5 ARID3A PNMA2 FOSL2 SYTL4 GREB1 IGFBP2 FSTL3 CARS2 DOK7 PTP4A1 SYNM FAM169A PHGDH RUNX1 TMEM178B MGAT5 IZUMO4 SPAG4 OTOGL TPM1 ISLR TENM4 NFE2L3 PAQR5 NTN1 DIXDC1 EMP1 JUND PLAT MAF SLC48A1 LINGO4 RANGAP1 RUBCNL KCNB1 SLC47A1 HLA-DRA ABCA12 COQ8A USP25 INSC KRT83 H3C4 NDRG1 JPH2 ZNF827 ALOX12B EPHB6 ZNF750 BMX GINS2 SH3BP1 SLC35E4 NEIL1 ARHGAP10 NTRK2 GRAMD1B PDE4DIP THSD7A RIOK3 KCNH3 DHFR LIMA1 KLHL30 SLAIN1 DEPP1 PLA2G7 IGSF9B ZNF563 ZNF385A PCDHGC3 CDKN1C ACAT1 PPP4R4 KCNS3 GNPAT ANG RAB5IF B3GNT7 AKNAD1 EGR3 TGM1 ASF1B THBS1 SLC5A6 SULT1B1 EXTL1 HIP1R ZNF799 CLYBL LRP6 CDH2 MID1 TRPV4 PDZD2 NDRG4 RNF212 ZNF664 CDH16 TMEM63A FGFR1 PSIP1 CD274 CTSK TMEM176B TRAF2 FBXO27 PTPRN2 SOBP GPC1 DNA2 SUCLG2 CDK2AP1 RTN4RL1 ISG15 LGALSL LTBP4 ITGA9 RND3 FTH1 ADAM32 CD68 CAPN14 NDST3 IFNAR2 WWTR1 PTGR1 ENTREP1 LZTS1 LRRC8B GPX2 TMSB4X CCN5 TOMM20 MCOLN3 NINJ1 IL17RD HELLS OAT MYCN DYNC2I2 RDH10 TARS3 MARCKSL1 PIM3 KLF8 RPL18A KBTBD11 ACVR1B CLCN4 FAM13C PTN CTNNAL1 ITGB3 EEIG2 MYEF2 KRT13 NQO1 PLPP3 RIMKLA TMC5 ERC2 RIN1 PFN2 CSMD3 TENT5B RHOV SHROOM2 SCNN1G E2F7 RP1 FUT1 GLCCI1 DNER KCTD14 SYNE4 SAMSN1 EXOC4 UBB SCNN1B PRDX6 KIAA0825 LDLRAD4 MT1F IL20RB AFF1 BLTP3A PIK3R3 GPR176 DOLK KRT9 TLE4 IRGQ TLL1 PTPN22 MT-ND2 PPP1R14C ADAMTS6 PARD3B TEK TMEM43 SPRED2 UNC80 ABLIM3 CAMLG LRRC49 ALDH1A2 CHST3 TNFSF11 COPS8 TIGAR MT2A AMPD3 IRX3 MAOA SLC43A2 HLA-B NKX1-2 PCDHB6 VEPH1 AIF1L ALOX15B EEIG1 HLA-DQB1 LIG1 SLC2A6 TCTA CMTM3 BCL2A1 ACTN4 SYN3 CD86 E2F1 KBTBD8 CERCAM NDRG2 DLK2 ZBTB46 PI15 LPCAT2 WDR13 MEF2D RNF182 MAGEF1 FHDC1 MREG PLEKHF1 DNAJC22 NKAIN3 HID1 BCAM LRFN4 HYAL4 PCDHB8 P3H2 CBX6 AZI2 CENPO MPZ RHCE CACNA1D TSPAN6 PLP2 PADI3 USP11 ID2 ETV4 CADM4 IFI6 NCKAP5L PCDHB12 NRTN ZC3H12C COL9A2 SLC22A15 DNAH17 MOCOS HMGN4 PDE4D JUN SLC36A1 FICD MYH15 TMEM91 ATF3 RSL24D1 SORBS2 CYP27C1 C5AR2 STOX1 MGAM TTLL7 CRYAB FAM184A DENND3 GNAZ SCGB2A2 PCDHB9 SAMHD1 EHD3 AOX1 EML5 ADAMTS15 GRAMD2B HMCN1 RAB33B MT-ND4 ORMDL3 SLC67A2 NEURL3 PDGFRA NUAK1 MFAP3L ACKR3 SYNGR1 MT-ND5 VSNL1 FGFR2 CLIC2 OSBP2 ADARB1 ALDH3B1 ZWINT POLR1D CFAP96 ZNF185 GAMT EPHA4 CHSY1 ZBTB16 MMP16 LIF SPARCL1 SLC6A9 BEND7 DMD PCDHA6 MGAT4A GAS7 GLUL EIF3E ROGDI SULF2 FAM171B ADRA2B PID1 NT5E HSD11B2 MR1 TCF19 HIPK2 CHST11 S1PR2 S100A13 ITGA6 BBS2 PGCKA1 MAMDC2 ETS2 ACER2 FAIM2 MCF2 EPPK1 H3C8 ARHGAP25 TNC NASP TUT4 BMP7 RAET1E SLC39A2 NAA40 KLF6 RASL11B C1orf21 AKR1C3 ACSS1 ROBO3 ESYT2 CLSPN UBTD1 ITGA5 ITM2C MMP2 LTBP1 COMMD6 PTPRM ADGRG7 ABAT ITIH6 PHF11 MAP2 EPHB3 OXGR1 KRT81 HR NCAM1 ST8SIA1 MT-ND4L PDE5A DUSP22 EIF4EBP2 EGLN3 SRRM2 TTC39A BEX2 ODC1 CD55 IFFO2 RPL10 PMP22 H1-5 KANK2 ST3GAL6 SLC25A35 FCHO2 FXYD6 RHOBTB1 ARHGAP28 ARL4D SLC35F6 CAPNS2 USH1G HSD3B7 ABRAXAS1 ZFP36 CAPN12 PSMC4 RASSF10 SLC16A7 ZNF704 SLC2A12 CES2 SLCO2A1 NOD2 TIMM9 NXPE3 L1CAM CD83 SIX1 CLMP PODXL ABL2 FEN1 FBXO2 ATP8A2 AKR1C1 BIRC3 FOXO1 APBA1 MYLK ZBTB41 TEX261 ENC1 ADAMTS19 ALS2CL CPNE4 VGLL3 VAX2 OTULINL PLCXD2 SELENOT NKX3-1 ELMO3 PROCR TGM5 PKP2 BOC SLC19A2 PTGS1 GRK5 MYORG FBXL4 PDK3 ANKRD65 IRS2 KLHDC8B BRINP2 ROBO2 PDE1C SPC25 SFXN5 MAN2A2 SRD5A3 METTL25B ADGRG2 ACSL1 ZNF711 LRRC69 WNK2 CORO1A ALDH1A3
Column: PATH-240-315-s012.xlsx-DEG_spheroids-Unnamed_1
Caption: Table S5 Differentially expressed genes between pre‐invasive and invasive cells grown on plastic and as spheroids  Click here for additional data file

Paper: PMC5082563
